Gene lists read by software from the paper's tables and supplementary files (Rummagene). Names were converted to human gene symbols, whatever the organism studied; row order is not kept.

Genes (12): PMAIP1 TCEAL1 GAPDH BAX BIRC2 MDM2 BCL2 BID ACTB BCL2L11 BBC3 FASLG
Column: cancers-13-03282.nxml--qPCR_Target
Caption: the CFX96TM Real-Time PCR Detection System (Biorad, München, Germany), with the primers detailed below (**Table 1**)  Primers used for qPCR analysisACTBBAXBCL2BCL-XLBIDBIMcIAP1cIAP2FASLFASRGAPDHMDM2NOXAp21PUMASurvivin

Paper: PMC8268692
